Source: Rummagene, which extracts columns of genes from supplementary tables. Genes are given as human symbols even where the study used another organism, and not in the table's order.

Genes (760): PIK3R5, TAP1, CD5, GZMB, IL1R2, IL1A, TLR5, HDAC3, IFNA1, SIGLEC1, STAT3, IRF3, CHUK, VSIR, EIF2AK2, SOX10, ITGB2, MXI1, CNTFR, STAT1, SPIB, ENTPD1, HLA-DOA, VEGFA, CXCL10, IL2RB, NCR1, TNFSF4, CD276, COL5A1, BCL2L1, CCL2, IL2RA, CASP3, TFRC, PARP9, BID, PECAM1, MARCO, APC, MAGEA1, FANCA, PSMB8, LOXL2, TNFRSF10C, CXCL2, MAP3K7, SBNO2, APOE, MRC1, KLRD1, HLA-DMA, ZEB2, PGPEP1, FCAR, RASAL1, TNFAIP6, RNLS, RAD50, CXCR4, IFI16, KDR, IL12RB2, HERC6, TBXAS1, TAP2, KAT2B, CXCL3, ALDOA, CCNB1, IL15, ARG2, BAMBI, ITPK1, HLA-DPA1, FCGR2B, NFAM1, RBL2, PPARGC1B, MMRN2, CSF3R, TGFB3, KIF2C, CMKLR1, TBX21, RIPK1, KLRK1, ITGAE, IFIT3, NBN, BRD3, ADAM12, COMP, COL4A5, PARP12, VHL, THBD, TCF3, GNLY, FASLG, TNFSF13, PSMC4, POLD1, H2AX, NOTCH2, MS4A1, LILRA5, IL16, IRF5, STAT4, LILRB4, NID2, FGFR1, HLA-DQB1, FCGRT, MLANA, CCL14, CXCL9, HAVCR2, RAD51, KRAS, CDKN1C, ULBP2, S100A9, HMGB1, RRM2, NRAS, CES3, TLR2, IL33, CEBPB, ITGAV, TGFBR2, EZH2, MMP7, NECTIN1, TP53, TCL1A, TWF1, GMIP, CCL18, FYN, RPS6KB1, ROCK1, HLA-F, DEPTOR, PIK3CG, SERPINH1, LY9, PTPN11, IL1RN, ITGAM, IRF8, IFIT2, PDGFB, SAMD9, PSMB10, ICOS, TYMS, PTCD2, RELN, DLL1, CD274, TNF, ICAM2, VEGFC, THY1, ITGA1, SNCA, BCL6B, FADD, LAIR1, PLA2G2A, HLA-DPB1, GZMH, HNF1A, HCK, SIGLEC8, CCR4, CX3CL1, CD48, PPARG, SLC7A5, FOXP3, PUM1, HDAC11, DDB2, EDN1, PFKFB3, OAS2, A2M, ITGB3, HDAC5, IL11, SFRP1, SELP, HIF1A, SREBF1, IFIH1, CD247, CCNE1, SLC2A1, BLM, GPSM3, HRAS, IRF9, SGK1, BTLA, CXCL8, IDO1, HMGA1, RORC, NOD2, FUT4, CCL8, SMAD5, CD36, CTAG1B, CSF1, UBA7, ITGB8, CCL19, TNFSF8, CD86, CD3D, ERO1A, TWIST2, PVR, C7, PFKM, IKBKG, PTGS2, TNFRSF10D, MAGEC2, C1QA, OAS1, SLC11A1, PALMD, TNFAIP3, IFNGR1, IRF4, PTGER4, CTSS, GLUL, CXCL11, BIRC5, CDK2, SHC2, TLK2, TRAT1, GPC4, COXFA4L2, BNIP3L, FBP1, IL18R1, LAMC2, CXCR2, PNOC, NFKB2, NFKBIA, EOMES, IFNGR2, MRPL19, MICA, PRKAA2, TNFRSF17, TNKS, SERPINA1, HLA-DRB1, TNFSF12, RIPK3, MICB, CDH11, IFI27, MAGEB2, IL4, CD80, PC, CD28, IHH, CLEC7A, HLA-DQA2, MMP9, WNT10A, GIMAP6, FGF18, TLR4, TREM2, BRCA2, SIRPB2, LAMA1, CD38, CD7, MELK, SELE, NCAM1, TNFRSF11A, MAGEA12, RICTOR, EGF, SLC16A1, KLRB1, PIK3R2, OLR1, DTX4, HK2, CDH2, HLA-B, NECTIN2, AXL, COL17A1, IFNG, WNT2B, LGALS9, IGF2R, ZC3H12A, P4HA2, DTX3L, SLAMF7, CD74, ZEB1, CD58, NLRC5, IL11RA, CD47, ANGPTL4, CXCR3, WNT2, STAT2, JAK3, PCK2, MAGEC1, CXCL1, ITGAL, CTSW, C5, WNT4, WNT3A, HK1, F2RL1, CDKN2A, LILRA1, MS4A4A, SFRP4, BMP2, LIF, ARG1, PRF1, TBP, CXCL5, ATM, IKBKB, HSD11B1, TPM1, CLEC4E, IRF2, MGMT, MKI67, BRIP1, IL1B, CD79B, INHBA, TRIM21, CCR2, WNT11, FSTL3, PDK1, GBP4, PSMB5, MYCT1, TGFB1, CCL13, TAPBP, NFKB1, IL6, ADORA2A, IFI35, CSF1R, JAG1, SPRY4, PVRIG, NFIL3, IL34, FZD9, CD8B, ERCC3, HLA-C, ANLN, CEACAM3, LCK, STC1, ICAM5, CD40LG, ESR1, P4HA1, IFITM1, ENO1, MS4A6A, RELA, GIMAP4, TIE1, FCGR1A, DUSP2, BIRC3, CDKN2B, SDHA, PIK3R1, MSH6, ICAM1, FOSL1, CPA3, STK11IP, NGFR, CTLA4, SOCS1, ANGPT2, POLR2A, CXCL16, IL18, HLA-A, LDHB, ATF3, CGAS, CBLC, CCL4, COL6A3, IRF7, MYC, TDO2, CXCR6, EIF2B4, PRKACB, FZD8, TNFRSF25, CXCL12, DUSP1, SNAI1, GNG4, RASGRF1, DIPK2B, CD14, CST2, MAP3K8, SLC1A5, MTOR, FLT1, KIR2DL3, IL21R, PLOD2, ZAP70, TNFRSF14, GZMA, RELB, MAGEA4, ICOSLG, EIF5AL1, SYK, IL7R, VCAN, CD300A, CASP1, TNFRSF11B, CSF3, FAP, MLH1, NOS2, EPCAM, TNFSF10, OAS3, TLR3, UBE2C, NEIL1, SF3A1, TNFRSF4, CD6, TNFRSF9, GLUD1, CD3G, BAD, LRRC32, C5AR1, SOX11, HDC, SPP1, CDC20, ARID1A, MET, CX3CR1, EIF4EBP1, COL11A1, IL32, CD44, TAF3, CD244, HDAC4, CCNO, VEGFB, IL24, VTCN1, CD69, CDC25C, ANGPT1, BNIP3, CCL21, SMAP1, CEP55, CCNA1, RPTOR, ACVR1C, KIR3DL1, OTOA, DAB2, KIR3DL2, TMUB2, CD40, ARNT2, CD27, TNFRSF18, KIT, IL10, CD96, HLA-E, IFT70A, PIK3CD, ERBB2, ROBO4, LDHA, TPI1, HELLS, CTNNB1, PRKCA, LILRA3, C2, CD8A, GOT1, TGFB2, G6PD, SELL, FPR1, IFNAR1, SIRPA, CSF2, DPP4, GBP1, LTB, GZMM, TNFSF18, TMEM140, PRKX, HLA-DOB, TBC1D10B, TNFSF9, IL22RA1, CRABP2, DNAJC14, BLK, TYMP, NT5E, BBC3, API5, WNT5A, IL2RG, PDGFRB, LAG3, RUNX3, MAP3K5, CD79A, PTPRC, PDCD1, CD19, CYBB, THBS1, PRR5, JAK2, CCND2, ABCF1, TNFSF13B, TNFRSF10B, PMS2, BCL2, NFATC2, HLA-DRA, WDR76, SOX2, IRF1, ICAM3, SH2D1A, LILRB2, PIAS4, SIGLEC5, RPL23, PLA1A, IFITM2, UBB, PDGFA, CCR5, GBP2, JAK1, CCL7, TREM1, CSF2RB, IFI6, TRAF1, TAPBPL, CD2, GLS, MRE11, ITGA6, ITGA2, MS4A2, UBE2T, PDZK1IP1, DNMT1, AXIN1, E2F3, DEFB134, ISG15, FPR3, TNFRSF8, RB1, MX1, BRD4, CDKN1A, CDH1, FAS, PSMB9, REN, LY96, VCAM1, PRLR, TNFRSF1A, CDK6, B2M, HLA-DMB, PF4, FLNB, DLL4, S100A8, CCL22, CLEC5A, CXCL14, TNFRSF1B, BCAT1, NFKBIE, CD163, MFGE8, ADM, RSAD2, OASL, LTBP1, BATF3, CLEC14A, PIK3CA, ID4, FGF13, PKM, TICAM1, MAML2, HES1, NF1, LAMB3, COL11A2, TSLP, WNT5B, CD3E, CCND1, TIGIT, APLNR, APOL6, CD1C, MAP3K12, HLA-DRB5, DUSP5, OAZ1, RIPK2, CDH5, S100A12, CXCL13, GPR160, FCGR2A, CCL20, CXCL6, CD209, BAX, ITGAX, ADGRE1, ELOB, EXO1, TLR7, NLRP3, TGFBR1, GOT2, RPL7A, IER3, PTEN, AKT1, NOTCH1, AREG, CD84, MYD88, IL6R, C1QB, EGFR, CENPF, TLR8, GUSB, FAM124B, PDCD1LG2, PROM1, FCN1, CD68, STING1, AQP9, NRDE2, MFNG, GAS1, MSH2, CCL5, FCRL2, GLI1, SERPINB5, ITGA4, GZMK, CD4, SAMSN1, IFIT1, OLFML2B, WNT7B, BBS1, BRCA1, EGR1, IL10RA, JAG2, MAPK10, ROR2, LYZ, APH1B, HLA-DQA1, NKG7, DKK1, TLR9, PARP4, CASP9, CASP8, IL2, TLR1, RAD51C, SFXN1, HEY1, CD70, IL17A, GHR, P2RY13, FGF9, SRP54, MMP1, CCND3, ALDOC, EPM2AIP1, TWIST1
Column: KONI_A_2388315_SM0693.xlsx-NR_vs_H_with_p_adjusted-Probe_Name; KONI_A_2388315_SM0693.xlsx-R_vs_H_with_p_adjusted-Probe_Name

Genes (188): PSMC4, ITGA6, MAGEA4, WNT5A, IL1B, PPARG, CD4, CD244, WNT3A, IL11, POLD1, IL34, CXCL9, STAT1, OLFML2B, BRCA2, TBX21, IFI6, DEPTOR, VCAN, OAS2, MAP3K12, HELLS, CSF1, CDH5, CPA3, CTAG1B, THBD, GUSB, IL33, APOE, S100A12, A2M, KIT, APC, HLA-C, CLEC14A, IKBKG, C2, PARP12, MMRN2, NID2, HSD11B1, LRRC32, ANGPT2, INHBA, PECAM1, GNG4, VCAM1, DAB2, LAMC2, VEGFB, FOSL1, IFI27, FGFR1, FCGRT, OTOA, IDO1, PSMB8, ENO1, MS4A2, GPC4, ABCF1, MMP1, CSF2RB, AXL, HDC, ALDOA, GHR, IL1A, DIPK2B, NOD2, COL6A3, TLR4, PSMB5, TIE1, MAGEB2, ITGA2, CXCL1, CXCL12, IL12RB2, UBE2C, NLRC5, CDKN1C, EZH2, RAD51, CDH1, LAMB3, TYMP, TPI1, CD274, SBNO2, SOX2, FLT1, NFKB2, TWF1, IL7R, AREG, EIF4EBP1, THY1, TAP1, SERPINB5, TGFBR2, CCNO, RUNX3, MRC1, PRKX, IL24, MYCT1, CDH11, ZEB1, IRF9, NECTIN1, CXCL13, SAMD9, STING1, SLC2A1, CDC20, ID4, BRIP1, F2RL1, CCNE1, ZEB2, CEBPB, CBLC, KDR, DLL1, HMGA1, PDZK1IP1, PIK3R1, CSF2, CEP55, UBE2T, BLM, HERC6, BBC3, REN, TBC1D10B, SELP, EPM2AIP1, ZC3H12A, PDGFRB, CCL21, S100A8, IL11RA, COL17A1, CCL13, TNFSF10, IL2RB, NOTCH2, TNFRSF1A, CD47, CXCL6, TNFSF12, LY96, CD276, KIF2C, ULBP2, EXO1, JAG1, MLANA, SHC2, NGFR, HRAS, DTX3L, GOT2, CMKLR1, FYN, BRCA1, SIGLEC1, ERO1A, S100A9, CDK2, CD36, ITGB3, MET, IFITM2, HK1, SLC7A5, MAGEA1, RPL23, CXCR6, ADAM12, CD1C, TAP2, H2AX, SLC16A1, CCL14
Column: KONI_A_2388315_SM0691.xlsx-R_up_e_down_0_05_adj-Probe_Name

Genes (232): CEBPB, APOE, PDZK1IP1, IRF7, MYCT1, HK1, JAG1, FCGRT, INHBA, NECTIN1, NOD2, CDH1, CCNB1, ADAM12, TLR4, MS4A2, GHR, CDK6, TGFB1, HSD11B1, FYN, SHC2, FAM124B, RIPK1, IL18R1, FOSL1, CXCL6, TAP2, COXFA4L2, APC, COL6A3, AXL, PSMB8, P4HA2, LDHA, LY96, PARP4, CD47, SIGLEC1, FAP, P4HA1, IL16, SERPINB5, ANGPT1, IL24, NCAM1, MAP3K5, MLANA, BLM, CCL20, CD1C, PPARG, VCAN, IL1B, ITGA6, MS4A4A, KIT, TNFAIP3, A2M, CDH11, COL17A1, TNFRSF1A, ANGPT2, CASP1, CXCL12, FGFR1, CD36, MYC, DAB2, MFNG, TPI1, VEGFA, CCR2, CCL13, THBD, BRIP1, LAMB3, SOX10, POLD1, SLC7A5, ELOB, MMP1, BCL6B, HRAS, F2RL1, IL34, PECAM1, ERO1A, PSMC4, IKBKG, EPM2AIP1, CSF2, S100A12, TYMP, MFGE8, WNT11, TAP1, MAGEA4, SOX2, HDC, PKM, MRC1, PSMB9, SFRP4, IFI27, KDR, PDGFRB, KIF2C, CD276, DUSP5, AREG, CEP55, SLC2A1, TIE1, H2AX, REN, JAK2, MET, TP53, IL2RB, ENO1, TNFSF13B, IFNAR1, CSF1R, DPP4, UBE2C, LRRC32, GOT2, TMEM140, ANLN, OLFML2B, ICAM2, CXCL1, VCAM1, ARG2, CDKN1C, STAT2, TLR3, EZH2, MAPK10, CMKLR1, SBNO2, TBC1D10B, GNG4, SLC16A1, EXO1, CXCL13, CDK2, IL1A, BBC3, ITGA2, MAGEA1, CCL14, PSMB5, CDH5, PRKACB, ARNT2, TGFBR2, TBX21, NRDE2, SPRY4, CDC20, IER3, MMRN2, PLA2G2A, HMGA1, TWF1, TNFSF12, JAK1, ITGB3, NID2, MS4A6A, MAP3K12, IL33, BCL2, WNT7B, C2, IL1RN, TBP, CPA3, C5, CCND1, IL11RA, CSF2RB, RAD51, ZEB1, FLT1, CSF1, GUSB, EIF4EBP1, MLH1, THY1, WNT5A, SGK1, BNIP3, MAML2, RUNX3, CTLA4, NOTCH2, SAMD9, RELN, ID4, IL21R, DUSP2, CBLC, CXCL5, VEGFB, PLA1A, ZC3H12A, TNFAIP6, BRCA1, PVR, IDO1, OTOA, ALDOA, UBE2T, CD244, DIPK2B, DEPTOR, IL11, COL5A1, OASL, PIK3CA, CXCL8, SELP, PIK3R1, CD4, STC1, CCNO, CLEC14A, PDCD1LG2, EPCAM
Column: KONI_A_2388315_SM0691.xlsx-NR_up_and_down_0_05_adj-Probe_Name

Genes (107): CDK2, IL1A, ERO1A, FOSL1, MAGEA4, TPI1, ZC3H12A, H2AX, CEP55, TBC1D10B, POLD1, NLRC5, PSMC4, CXCL13, AREG, RUNX3, CCNO, BRIP1, ITGA2, DTX3L, MAGEB2, IFI6, HLA-C, ALDOA, HMGA1, CXCR6, IL2RB, CBLC, CD47, IDO1, BLM, NOD2, IL1B, SBNO2, CSF2, BRCA1, PSMB5, SLC2A1, HK1, HERC6, S100A12, TBX21, STAT1, UBE2T, CD274, CSF2RB, ENO1, HELLS, RAD51, EIF4EBP1, EXO1, CDH1, NFKB2, S100A8, IL7R, TYMP, COL17A1, PARP12, OAS2, PDZK1IP1, IL12RB2, MAGEA1, SLC16A1, GNG4, CXCL9, TAP1, CDC20, ITGA6, EZH2, CXCL6, S100A9, KIF2C, DLL1, SLC7A5, IL24, ULBP2, TWF1, CXCL1, TNFSF10, SERPINB5, BRCA2, IRF9, THBD, LAMB3, JAG1, CCNE1, CD244, CEBPB, IL11, SOX2, LAMC2, TAP2, WNT5A, PSMB8, NECTIN1, INHBA, SAMD9, IKBKG, MMP1, IFI27, ABCF1, UBE2C, GOT2, HRAS, F2RL1, MET, WNT3A
Column: KONI_A_2388315_SM0691.xlsx-up_padj-R_up

Genes (113): CEBPB, S100A12, IFI27, CXCL13, CSF2, IKBKG, OASL, TGFB1, MAP3K5, IDO1, TYMP, WNT5A, TPI1, SAMD9, GNG4, THBD, BRCA1, CDC20, COL17A1, PSMB9, UBE2T, HRAS, LDHA, TBC1D10B, CCNB1, IRF7, CTLA4, CBLC, HK1, WNT7B, IL21R, MYC, TWF1, BRIP1, VEGFA, ANLN, CXCL8, PVR, CDK6, MAGEA4, CDH1, KIF2C, NOD2, STC1, SOX2, ZC3H12A, POLD1, SLC16A1, GOT2, IL1B, CD244, ELOB, PSMC4, ALDOA, IL1RN, RUNX3, UBE2C, IL2RB, ERO1A, EZH2, ITGA2, F2RL1, CXCL5, PDZK1IP1, EPCAM, EIF4EBP1, IL11, CASP1, SGK1, BNIP3, BLM, AREG, JAG1, TBX21, CXCL6, IL24, ENO1, ARG2, INHBA, DUSP5, SLC7A5, TAP1, HMGA1, IER3, CEP55, TNFAIP3, SBNO2, SLC2A1, IL1A, SPRY4, CD47, EXO1, NECTIN1, CCNO, MET, RAD51, PSMB8, SERPINB5, PKM, CSF2RB, MMP1, DUSP2, LAMB3, CDK2, ITGA6, TAP2, FOSL1, PSMB5, CXCL1, CCL20, H2AX, MAGEA1, COXFA4L2
Column: KONI_A_2388315_SM0691.xlsx-up_padj-NR_up

Genes (27): NFKB2, HELLS, CCNE1, IL7R, ABCF1, LAMC2, S100A8, S100A9, PARP12, IFI6, ULBP2, MAGEB2, CXCL9, TNFSF10, CD274, HLA-C, OAS2, IRF9, NLRC5, CXCR6, WNT3A, BRCA2, IL12RB2, STAT1, DLL1, DTX3L, HERC6
Column: KONI_A_2388315_SM0691.xlsx-up_padj-unique_R

Genes (33): CDK6, PVR, STC1, IL1RN, DUSP5, CXCL8, BNIP3, VEGFA, EPCAM, TGFB1, CASP1, TNFAIP3, CXCL5, IL21R, SPRY4, IRF7, MYC, IER3, DUSP2, CCNB1, PSMB9, MAP3K5, WNT7B, COXFA4L2, ANLN, ARG2, CCL20, OASL, PKM, ELOB, CTLA4, LDHA, SGK1
Column: KONI_A_2388315_SM0691.xlsx-up_padj-unique_NR

Genes (80): MET, NECTIN1, ERO1A, IL1B, BRCA1, FOSL1, S100A12, INHBA, GNG4, EIF4EBP1, HRAS, CD244, CEBPB, EXO1, SLC2A1, MAGEA1, IL2RB, TAP1, PSMB8, IKBKG, EZH2, CCNO, THBD, CXCL1, CEP55, IL1A, ITGA6, PSMB5, SOX2, SLC7A5, IDO1, PSMC4, BRIP1, PDZK1IP1, MMP1, BLM, CBLC, JAG1, MAGEA4, RUNX3, UBE2T, CD47, POLD1, CXCL6, LAMB3, TBC1D10B, SERPINB5, ALDOA, ZC3H12A, TYMP, WNT5A, HMGA1, H2AX, CDK2, RAD51, CDH1, ITGA2, TAP2, NOD2, SBNO2, SAMD9, TPI1, HK1, F2RL1, IFI27, KIF2C, TBX21, UBE2C, IL24, TWF1, AREG, COL17A1, ENO1, CSF2RB, CDC20, CXCL13, SLC16A1, IL11, CSF2, GOT2
Column: KONI_A_2388315_SM0691.xlsx-up_padj-common_up

Genes (77): TLR4, A2M, NOTCH2, GUSB, MMRN2, HDC, IL34, DEPTOR, CLEC14A, C2, SIGLEC1, IL11RA, COL6A3, CCL14, MLANA, DAB2, CD4, TNFSF12, NGFR, SELP, FYN, CCL21, VCAN, DIPK2B, LRRC32, FCGRT, ADAM12, CCL13, APC, FGFR1, PDGFRB, IFITM2, CD1C, SHC2, TNFRSF1A, EPM2AIP1, CPA3, GPC4, VEGFB, FLT1, PPARG, CSF1, AXL, CDH5, ANGPT2, STING1, MAP3K12, CD36, KDR, CDH11, MYCT1, OLFML2B, HSD11B1, ZEB2, CMKLR1, KIT, IL33, CXCL12, TIE1, TGFBR2, ZEB1, ITGB3, CD276, LY96, RPL23, MS4A2, VCAM1, THY1, ID4, PIK3R1, BBC3, PECAM1, APOE, NID2, MRC1, GHR, CDKN1C
Column: KONI_A_2388315_SM0691.xlsx-down_padj-R_down

Genes (117): LY96, DEPTOR, BCL6B, AXL, CDH5, IL34, NID2, TNFSF12, MAML2, VCAN, TNFSF13B, PLA1A, CD4, PECAM1, CPA3, SOX10, LRRC32, MAP3K12, CCR2, DAB2, CD1C, MLH1, BBC3, SELP, PDCD1LG2, MAPK10, RIPK1, ARNT2, OLFML2B, MRC1, FAP, CLEC14A, CSF1, TLR4, HDC, TNFAIP6, C5, ICAM2, FGFR1, CXCL12, TLR3, HSD11B1, THY1, FYN, C2, VEGFB, ZEB1, TGFBR2, SHC2, ID4, EPM2AIP1, RELN, NOTCH2, APOE, SIGLEC1, ITGB3, IL18R1, MFNG, GHR, PRKACB, MMRN2, JAK2, FCGRT, CCL14, IFNAR1, WNT11, PIK3R1, FLT1, VCAM1, TIE1, APC, KDR, STAT2, ANGPT1, MS4A2, MS4A4A, TNFRSF1A, A2M, CSF1R, MYCT1, PLA2G2A, CCND1, IL33, TBP, DPP4, CD276, PIK3CA, FAM124B, DIPK2B, SFRP4, MS4A6A, NRDE2, IL16, ANGPT2, TMEM140, PPARG, CD36, MFGE8, GUSB, P4HA1, CCL13, CDKN1C, TP53, CMKLR1, PDGFRB, PARP4, KIT, MLANA, COL6A3, IL11RA, BCL2, ADAM12, CDH11, P4HA2, NCAM1, COL5A1, JAK1
Column: KONI_A_2388315_SM0691.xlsx-down_padj-NR_down

Genes (7): GPC4, STING1, IFITM2, CCL21, RPL23, ZEB2, NGFR
Column: KONI_A_2388315_SM0691.xlsx-down_padj-unique_R

Genes (47): PIK3CA, IL16, SOX10, CCND1, NCAM1, P4HA2, FAP, TLR3, NRDE2, MS4A6A, JAK1, IL18R1, ARNT2, C5, TNFAIP6, RELN, STAT2, PDCD1LG2, TBP, PRKACB, BCL2, ICAM2, JAK2, ANGPT1, P4HA1, SFRP4, DPP4, WNT11, BCL6B, MS4A4A, PLA2G2A, PLA1A, COL5A1, FAM124B, MAPK10, TNFSF13B, MLH1, MFGE8, RIPK1, IFNAR1, PARP4, CCR2, TMEM140, TP53, MAML2, MFNG, CSF1R
Column: KONI_A_2388315_SM0691.xlsx-down_padj-unique_NR

Genes (70): APOE, GHR, ANGPT2, CSF1, DIPK2B, DEPTOR, LRRC32, PPARG, ADAM12, TIE1, CDKN1C, MMRN2, VCAM1, ITGB3, CDH5, AXL, OLFML2B, CD1C, CDH11, ID4, ZEB1, HDC, PDGFRB, FGFR1, HSD11B1, CD36, IL34, MAP3K12, GUSB, TGFBR2, PIK3R1, TNFSF12, CXCL12, NID2, MS4A2, TLR4, CD276, KDR, FYN, A2M, BBC3, DAB2, THY1, EPM2AIP1, KIT, MLANA, MYCT1, C2, CCL13, CLEC14A, CD4, VCAN, IL33, APC, VEGFB, CPA3, SIGLEC1, FCGRT, LY96, TNFRSF1A, SELP, CCL14, SHC2, FLT1, MRC1, IL11RA, CMKLR1, COL6A3, NOTCH2, PECAM1
Column: KONI_A_2388315_SM0691.xlsx-down_padj-common_down

Paper: PMC11352706
